Paper: PMC12721125 (part 137 of 164)
Source: Rummagene, which extracts columns of genes from supplementary tables. Genes are given as human symbols even where the study used another organism, and not in the table's order.

Column: peerj-13-20467-s006.xlsx-c5_go_v2023_2_Hs_symbols-Unnamed_813
Genes (180): PTK2, SNX1, WNT10B, TRAF3IP3, NPPC, NR3C1, OBSL1, STAT6, KAT2A, PIK3CG, TLR7, NR1H3, MFHAS1, SPACA1, PRDX5, SVIL, SOCS1, TESC, TF, KIFC3, PIK3CD, LCMT1, SMIM22, RPL7, PTPRJ, TGFBR3, VPS26B, NCOR2, TMEM64, NUGGC, NRBP1, TLR2, NEUROG3, SON, SSTR2, SLC25A13, RBBP6, PSME1, SELENOK, ZMPSTE24, ZNF90, SNTG2, SYCP2, XCL1, UGT1A7, KCNJ14, MYO1E, POU5F1, MX1, NEURL1, ZCCHC8, PTPN2, MAD1L1, STK4, STAP1, RAB3D, KMT2B, ITGA1, TRDN, PTPRF, SHH, NPM1, ITGB8, TNFAIP1, RAD23B, PCDH17, INTS7, GPX1, MAPRE2, PPP2R5C, SPTA1, ZNF516, STX19, SETD2, PIGO, ITGB6, TGFB1, NCDN, SAP30L, PTDSS2, PROX1, NMNAT2, RPL11, PRKAG1, PSPN, RAB29, SOST, NLGN3, MAP3K20, LYSET, ZBTB7A, MZT2A, RYK, SLC12A7, KCNJ10, NDUFC1, YES1, PSPH, PKP1, STAU2, RAC1, SPINT2, PEX10, NUBP1, UBXN6, SNCG, PLCB2, KDR, RPL4, OAS3, VHL, SERPINB6, MMP7, NOX4, LMLN, ITPKB, KBTBD2, LBP, SYT9, MEAF6, MDN1, RNF167, PRPF38B, IL24, NAP1L2, PLXND1, HRAS, TEX14, USP9X, OR4K2, RDH10, NKX2-6, MISFA, PLEKHM2, CNOT12, TFB1M, ZCCHC3, RD3, SOD1, RBM14, TIMM23B, USP36, SLC1A2, RRAGD, MAP3K11, UNC5C, MAGI2, SMARCC2, SOX17, PBX1, MMP1, PSRC1, MTM1, PEMT, RDH5, PIK3R6, L1CAM, OR2C1, PANO1, LRP6, SNRPC, TICAM1, SYAP1, TADA3, STOM, MACROD1, OR10J1, MCOLN1, VAT1, TAOK1, UBE2L5, NANOS2, NDUFS4, UFL1, IL36A, KIF20B, TSC2, WASF2, WDTC1, TRAP1

Column: peerj-13-20467-s006.xlsx-c5_go_v2023_2_Hs_symbols-Unnamed_814
Genes (183): HS3ST5, IPO4, STRIT1, ITGB7, NF2, PROX2, VPS72, LYSMD3, SYCP3, PTAFR, MMP10, KIT, NALCN, SMURF1, TRAF6, TFB2M, PTPN22, TAF1, ODAD2, KIF22, RPL23, NPR1, MYMX, REEP1, TNF, NANOS3, ITPKC, ZNF91, PAPPA, PLCB3, SOX18, MTNR1B, MIX23, PIK3CG, RAC1, NEUROG1, OR4K3, PIGP, LACC1, IL36B, UPF3B, OR2C3, STAT1, SNX10, PTPRG, TIMM29, UGT1A8, ZNF675, NDUFC2, LMO7, NCK1, NMU, VASP, WIF1, SOS1, SLC12A8, SERPINB7, ZC3H12A, IL27RA, MECOM, PEX12, NUDC, PLPP6, WNT2, SYTL1, MAK, THBD, KAT2B, PKP3, GPX4, NLGN4X, ZBTB7B, OGT, LDLRAD4, ITGA11, TSHB, NPM1, STOX1, TFF3, PILRB, S100A12, PODN, RBBP8, MEFV, NR0B1, SYDE1, ZDHHC1, MMP9, SYMPK, WFS1, NRDC, SLC26A11, TREM2, TSPY3, MACROD2, RPL7A, PRICKLE1, USP7, UBE2L6, MAD2L2, PCDH8, ITLN1, PIK3IP1, ZCRB1, STK40, MAPRE3, MAP3K12, NDRG2, SPACA3, TRIM2, PTGER4, PPARA, PPP2R5D, STIL, RBM47, VPS26C, SMARCD1, RPL41, UHRF1, PTK2B, NRDE2, NAP1L3, PSME2, TMEM129, SSTR3, MFN2, TLR3, MYO1G, TOB1, KEL, RDH10, LRP8, SHROOM2, SOX10, RACK1, SLC1A3, RAB44, SCUBE3, RRM2, TAOK2, SNX5, VCAN, SRC, UNC119, FSTL1, SNTN, SOX9, TNFAIP3, XCR1, SPN, KCNJ11, SNX1, NEDD9, KCNC1, PRPF39, LBX2, MAP4, PRKAG2, SELL, PTX3, SLC25A14, PTH, KCNJ15, ZMYND8, SETDB2, NR4A2, ME1, STK11, ROR2, SPO11, RAD50, PTEN, MZT2B, NKX3-1, STX1A, PET100, SFTPA1, TFAP4, RENBP, TLR8, KMT2C, SOCS2, TGFB2

Column: peerj-13-20467-s006.xlsx-c5_go_v2023_2_Hs_symbols-Unnamed_815
Genes (183): MYO5A, NDUFC2-KCTD14, SNX11, UPF3B, RABGEF1, REEP2, STK11, MYO18A, ITGA2, SRCIN1, NLGN1, RBP4, URI1, SLC26A2, PPP2R5E, PPARD, STX1A, PRPF4, OR2D2, KIF23, TFDP1, SLC12A9, PTPN1, SYNE1, LOXL3, PTGIS, ZNF830, LIPA, PUM2, NLGN4Y, STX10, TLR4, TGFB1, ITGB8, NANP, NPPA, RPL5, SYNE2, SPAG5, SFRP1, GRHPR, KSR1, PRKAG3, SOX8, ZFP36, TSHR, PTCH1, NR4A3, THBS1, IVNS1ABP, PRRX1, SYDE2, STK3, UBE2N, ODAD3, TRAIP, STX1B, SLC1A4, XK, VPS28, USPL1, WNT3, KIT, KCNC2, ZFP91, PGLYRP1, VSX2, ZDHHC11, OR10J4, SERPINB8, MTTP, RPL8, NALF1, SYTL2, SNX10, SSTR4, TFCP2, SFTPA2, SOX4, IRAG2, OPRK1, UGT1A9, KMT2D, PLSCR1, MEIOC, UIMC1, NEK1, TAF2, KCNJ3, ZNF205, WNK1, NCK2, PSME3, RPH3A, PTPN6, S100A13, KCNJ16, PGAM5, TNFAIP1, MECP2, SLC25A18, SMARCD2, IL36G, TRPA1, MMRN2, MAP3K13, PCDHB13, RAD17, NAP1L4, HSD11B1, NDRG4, SPOCK1, TLR9, IL2RA, SPACA4, PTPRM, LEMD2, KAT5, PTK2, THEMIS, NAA11, PARK7, NFATC2, ZNF92, PIK3R1, SOX17, TRIM3, NUDT16, ZBTB7C, MMP11, SCX, LRRC4C, RAC2, MGRN1, TFPI, ITPR1, MACROH2A1, TOPORS, SNX6, TAOK3, RBM19, MAPT, NPR2, NOS1, MAP6, VCP, TNFRSF1B, PLCB4, TSPY4, RUVBL2, SHROOM4, NSF, LZTR1, TGFB3, MANF, RAD51, SOD1, NHLH2, SPOCD1, STAT2, NRG1, OR4K5, PODXL, PIGQ, PIN1, MLXIP, SNAP29, NR0B2, STRA6, PTHLH, LAMP1, SELP, SOCS5, PRKN, PLA2G1B, PCK1, TIMM44, LCK, VBP1, MADCAM1, RDH11, RGN, PIK3R3

Column: peerj-13-20467-s006.xlsx-c5_go_v2023_2_Hs_symbols-Unnamed_816
Genes (182): SOD2, OR4L1, LPP, NRP1, PDE2A, TNFAIP3, NEK10, WNT3A, TRPC1, TLR5, NPR3, RDH12, KSR2, ZNHIT1, HSD11B2, MED1, MTX1, KCNE1, MAFB, XPR1, LRRC7, TRAF2, POSTN, VPS29, MAD2L2, PRRX2, TFRC, STK36, SUMO1, RPH3AL, NIPBL, SRF, NDUFA13, TSPY8, PSMG2, STX2, TNFSF11, NAPEPLD, ZNF93, RPL6, PARN, THEMIS2, IRF1, SLC16A1, ODAD4, WNT11, MOSPD2, PTEN, MARK2, TFCP2L1, SNF8, ZBTB8A, NPBWR1, TGFB2, RAC3, PPP3R1, PGLYRP2, SOX9, KMT2E, SLC25A22, USH2A, MYO1B, NPTN, SOX8, RBM46, OR2D3, MAP1A, TMED1, SUPV3L1, NDUFS1, SORBS1, UBE2S, TNFSF12, SYK, OR10J5, OPRM1, PTPRC, LEF1, RABL3, NLGN2, NFE2L2, SERPINB9, PLCD1, PIGS, ZDHHC12, MMD, STAT3, IL2RB, SLC1A5, SNX12, TAF7, LEP, PRKAR2B, RAD51B, MICA, ITPR2, PLA2G3, THY1, RC3H1, M6PR, MET, TFDP3, PGR, SMARCD3, WSB1, UGT2B15, SDCBP, PPARG, SPP1, ORM1, NUF2, IL36RN, USH1G, SPAG6, PTPN11, SPACA5, GSK3A, TBCK, PTK2B, REEP3, KAT6B, TAC1, PTPRO, ITGBL1, KITLG, PIK3R6, LAMTOR5, NSG1, NR1D1, SPHK1, SSTR5, NASP, RAD50, PXN, PMAIP1, SYNM, S100A4, VIRMA, NMNAT2, TREM1, MYO5B, SFTPB, ITGA2B, PIK3R2, WDR5, PINK1, PRMT2, MAP3K14, ZFP36L1, RPS7, NAA40, KIF25, PTK2, SFRP2, PRPF40A, STX18, NR6A1, KCNJ5, KCNJ18, STK4, VLDLR, SLC26A3, MAP6D1, UNG, MLYCD, MMP12, JAGN1, NALF2, SELPLG, VHL, TIMM50, SOD1, SIN3A, PCK2, RIDA, S100A1, PTH, TRIM71, RPL9, NCKAP1, TSPO, SYTL3

Column: peerj-13-20467-s006.xlsx-c5_go_v2023_2_Hs_symbols-Unnamed_817
Genes (182): SPHK1, MMP13, NDUFS2, OSR1, NMB, NR2F2, IL37, TLR2, VMA21, PTH1R, TAB1, TGFB3, PRPF40B, MAP7, LRRK2, SFTPC, SLC1A6, MACF1, KTI12, PTPRF, SMARCE1, TMEM106A, HSD17B1, TREM2, STMN1, PSRC1, IL31RA, PDE4A, UPF1, TWIST2, SNX13, RIMKLA, KRTCAP2, TRIP4, LPXN, MYORG, SORBS3, PATL1, NFKB1, SNX17, RAD51, STX3, REEP4, S100A7, UGT2B17, PRMT5, LGALS1, NDUFAF2, NPBWR2, PPARGC1A, ZBTB9, WDTC1, SOD2, NARS1, PLCE1, GSS, MED10, WSB2, VPS33A, PTPRS, SPAG9, NCAPD3, NR1D2, USH2A, TGFB1, SPRY1, MICB, SS18L1, RACGAP1, VPS72, YWHAE, S100A10, TRAF3, RDH5, KCNJ8, TIMM8A, PTGER4, ZFP36L2, TAT, SOX9, MAP1B, KATNB1, NCKAP1L, LAPTM5, SYT1, SOD3, PTF1A, TSPY9, WNT5A, SEMA6A, JAK1, MAP3K15, ZDHHC18, UBE2V1, SNX10, NSG2, OLFM1, PTPN2, TIGIT, SUCNR1, TLR6, ZNFX1, OR51E2, PINX1, ITPR3, SLC26A4, TFDP1, RAD51C, NRARP, NCS1, OR2F1, TACR1, STAT4, NMU, TNFSF14, PIK3R3, PLA2R1, NAV1, TGFA, METTL1, PML, LEP, PTN, RC3H2, SPHK2, SYNPO, PITX2, NR0B1, IRF2, POU4F2, KL, SLC25A23, ITPRID1, KCNJ2, SIRT2, PIGT, ITGA3, MALT1, MATCAP1, STX1A, THOC1, TOLLIP, MMD2, SERPIND1, KIF2A, SLC17A6, LPCAT1, NKAPL, TBK1, MPP1, PPP3R2, PGRMC1, RAC2, MMAA, SYK, RPLP0, MTX2, USP33, WNT2, PGLYRP3, PYCARD, PRKCD, RPL7, PTPRD, SPPL2C, SYTL4, TRPC3, OR4M1, MAEL, RBP4, SFRP4, TNIP1, RPS27A, MYO6, PCNA, NEK11, NSF, SEMA4D, RPTOR, NUGGC, VIL1, SPACA5B

Column: peerj-13-20467-s006.xlsx-c5_go_v2023_2_Hs_symbols-Unnamed_818
Genes (180): OR10K1, NARS2, TNKS, IL4, PIP5K1A, THY1, MYO7A, SP1, KCNQ1, RDH8, PLCG1, VMP1, S100A11, RRAGA, SPICE1, PTPRO, WNT7A, USP50, KBTBD13, MMAB, PRP4K, PPARG, PPP4C, SRC, ZDHHC5, GSTA1, RUFY1, OR10J5, KCNJ3, SERPINA12, NKX2-1, SFTPB, NRDE2, LBH, USP1, WWP1, SMC1A, TRMT10C, MICOS10-NBL1, SYTL5, SLC25A25, S100A8, PTPN22, SPARC, SLC1A7, TOM1L1, PLAG1, JAG1, TFDP2, TRPC4, JAK2, STAT5A, USO1, SNX14, ITPRID2, SPRY2, NSUN2, PTPRZ1, MAP7D1, TAF1L, MAP2K4, OSBP, LRFN3, STX4, THBS1, NEK2, SPACA6, ZEB1, SYVN1, MTX3, TIRAP, TIMM8B, SLC26A5, RAF1, NAV3, TAB2, LARS1, IRF3, WNT4, MALL, MMP9, MAF, TNFSF4, PRMT6, SPACA9, ITGA4, COXFA4, HSD17B8, LPCAT2, LFNG, NUMA1, SIX1, SH3GL3, TLR4, UBE2V2, SORL1, MSMP, NFKBID, RPL7A, MAP3K19, SUMO2, SERPINB8, TXN2, RBPJ, THAP1, REEP5, VPS33B, TGFB2, KCNK3, SLC17A7, IL33, ZHX2, SYNPO2, MYRF, NSMCE3, SNX18, OTUD5, PPARGC1B, PDCD10, SORD, OR4M2, TBXA2R, PIGU, TREX1, VILL, POLR3A, RAB21, NR1H2, NOG, PGRMC2, RAD51D, WAC, REG3G, RIMKLB, PDE4D, ZBED6, PTHLH, PTGIS, METTL14, KIF2B, PTPRS, STAB1, PRKD1, STMN2, NDUFS3, PGLYRP4, NPFF, PTPA, OR2F2, PURA, NCOA1, TSPYL1, TLR7, SERPINE1, STX3, NCKIPSD, RADIL, TAAR1, PATL2, PTCH1, WFS1, TRAF7, TMEM126A, NRG1, MBNL1, PIK3R5, RAG1, KLF1, MAP1S, LGALS9, PKD1, NR2E1, NMBR, UGT2B4, LRTM1, MMP14, LANCL2, TEC, MED11, ZPR1

Column: peerj-13-20467-s006.xlsx-c5_go_v2023_2_Hs_symbols-Unnamed_819
Genes (186): XBP1, THBS2, SPG7, OR10K2, S100A9, MED12, NRG1, KCNJ4, SAR1A, SERPINE2, PDE2A, NAGLU, PTK2B, PPP4R1, SIX3, TICAM1, TIMM9, MIF, TM7SF3, OSBPL7, TOPORS, NAT10, TLN1, SESN3, SNX3, MAFB, LHCGR, TGFB3, NFKBIZ, MCRIP1, NCKAP5, RELA, LBP, OR2G2, RPLP1, TANK, LRTM2, SLC25A27, KCNE1, NME1, ZEB2, REEP2, SRD5A1, LPCAT3, VIM, SMC3, TRAPPC1, LGALS1, WNT5A, TLR8, TAFAZZIN, ZFP36, KIF2C, GSTM1, SPACA7, TXNIP, TAAR2, USP2, TNKS2, SLC26A6, NTN1, IRF4, LRFN4, NDUFS7, PRKD2, PPM1F, IL4R, PLCB1, ZIC3, UGT2B7, KLF13, TCF21, TAF4B, TNFSF9, SPART, SRC, TICRR, PTPRA, TEK, PTPRS, TFDP3, PDE6A, JAK3, RAD9A, SLC20A1, MALRD1, OSR1, VNN1, MYRFL, TSPYL2, WWP2, RASSF1, NPHP1, STX4, RRAGB, ZBTB20, TRPC4AP, MAP2K6, MMADHC, STXBP1, MAP3K2, MMP15, MKRN2, NDUFS4, PIRT, STMN3, LARS1, NCOA1, STAT1, PIK3R6, TADA1, PTEN, PPP1R12A, REEP6, SORT1, MAP2, OTUD7B, SPIDR, METTL16, SPAG5, MSN, NR1H3, PUM2, OR4M2B, SP100, MAP7D2, RPL8, LAS1L, TRIB2, VPS35, SIGLEC14, IZUMO1, NRP1, SNX16, SGPL1, NR4A1, POLR3B, NSMF, PROP1, MMUT, PLCG2, JAGN1, PTTG1, PGPEP1, PIGV, ITGA5, SLC17A8, HSP90AA1, NKX3-1, RBPMS2, SUMO3, KCNMB1, IL4, WNT10B, MVB12A, NCOA2, WBP4, RAG2, ZRANB3, MED14, TRNAU1AP, NECAB2, RAB27A, PRPF6, PBK, NUP37, SPRY3, STAT5B, TACR1, USP8, NEK3, USP10, PXN, TMEM33, UBE3D, NOS1, S100A13, SYT17, RALB, RPTOR, MLST8, SNX30, PTGS2, PKD2, PURB, PGS1

Column: peerj-13-20467-s006.xlsx-c5_go_v2023_2_Hs_symbols-Unnamed_820
Genes (181): SARDH, TAF7L, STAT2, USP16, VPS36, PHB1, WDFY3, ZMPSTE24, MAG, ZNF236, IZUMO1R, LRPPRC, RAB31, TEK, SPARC, POLR3C, SLC25A28, RAB10, MMP16, LCK, RPLP2, NPHP4, S100A16, IL6, MAP2K7, TRNT1, SPAG6, MED12L, PYCARD, PLCH1, S100B, KCP, STMN4, XRCC2, JCHAIN, TRPC5, TLR9, STAT6, NEDD4, UNC119, TICAM2, KCNH5, OR10P1, NUP43, TINF2, OR4N2, PCBP2, NSUN5, MLXIPL, SRD5A2, PPP4R2, TACR2, SERPINE3, STX6, IL5, PTGS2, TM9SF4, RCN1, ITGA6, MSTN, SNX4, SLC26A7, NSD1, USP20, TGFBR1, MAP7D3, SPAST, NCOA3, NAPA, PDE4D, LARS2, SOSTDC1, TAL1, SMC5, PUM1, NME2, MAP2K1, SIGLEC5, SQSTM1, MMP2, VOPP1, SERPINF2, RFTN1, RAP2B, PRPF8, MAP3K20, GSTM2, PTK2, NEK4, NCS1, TNXB, SAR1B, PPP2R5B, NUDC, PTPMT1, OR2G3, SETX, NRIP1, SLC20A2, STXBP2, SNX33, MVB12B, NDUFS5, PILRB, WWTR1, NGF, RASSF3, PROX1, JAK1, MCRIP2, LRFN5, OTULIN, TOR1A, NR1H4, VGF, PURG, WNT7A, NOS1AP, TSPYL4, ZFAT, LDHA, SHANK3, KCNJ5, MAMDC4, PRKD3, TRIL, PKDCC, TMEM43, PLCG2, TYK2, KLF15, SKI, MED15, RPL9, SRF, RALBP1, SYT2, SPTA1, SRSF6, OSBPL8, RAD9B, SNX17, IRF5, LGALS9, MNAT1, NAGPA, PDE6B, PIGW, NLRP14, KCNMB4, WT1, VIPAS39, KIF3A, MLC1, UBE4A, TIPIN, TAOK2, TFE3, PKD1, NRAP, PTPRE, SPACDR, LSM1, REEP6, TRAPPC10, PPP3CA, TOLLIP, RRAGC, TBC1D2, SLC1A1, METTL3, TENT2, OVOL2, ZSWIM1, NCKAP5L, SUMO4, ZMAT2, TLR2, MINAR1, LIF, RETREG1

Column: peerj-13-20467-s006.xlsx-c5_go_v2023_2_Hs_symbols-Unnamed_821
Genes (184): NPAS4, MAP3K21, NGFR, PIGY, PCBP4, SREK1IP1, JPT2, RETREG1, SFRP1, SARS1, RAMP3, MAMLD1, PIN1, TENT4A, MVP, MED16, NPR2, STX7, JAK2, P2RX4, ZSWIM2, NTF3, SMC6, SAXO6, LDHAL6B, WNT7B, OVOL2, TRIM15, PKHD1, WRAP53, TBX21, ST3GAL1, MEX3D, SYT3, GSTM4, PPP3CA, SOX10, STING1, SPAG8, RGCC, LRG1, TIMP1, NLRP5, LATS1, RARA, SERPINF1, TMCO1, PYY, SHH, MMP17, OR2G6, TRAPPC11, ZFHX2, RAB3GAP1, NEURL1, IRF6, NCOR1, RRAGD, UBE4B, PLCH2, VPS37A, MED13, MAGEA2, KCNJ6, TAFAZZIN, NDE1, SRPK1, PDE6G, SPTAN1, LGI1, LILRA5, RPS10, IL6R, NR1I2, MAP2K2, PRAG1, LST1, OR4N4, MMUT, SLC25A3, MRE11, SIGLEC9, TGFBR2, STXBP3, S100A5, MIOS, SKOR2, SUPT3H, SPHK1, RAD23B, USP33, OSER1, NDUFS6, NSMCE3, KIF3B, OR10Q1, RASSF5, NCBP1, MLYCD, STMND1, RDH10, VPS35, SPAG1, KDM1A, SNX18, SLC22A1, TMED10, WWC1, SASH1, LCN2, VPS33B, VPS11, MAP3K1, TK1, SAYSD1, TRPC6, TOPORS, NAPB, PSMA1, RAB11A, PLD1, USP22, TMED2, TMEM45B, PPP4R3A, TFEB, NUP62, KLF2, TYMS, PHF20L1, RETREG2, SNX5, TSPYL5, PRMT3, PXN, IL5RA, KCNN1, TAOK3, SFTPD, NEDD4L, PTK6, XRCC5, PHB2, LRRC47, MTA2, RPLP0, RAE1, TBCD, JAG1, STAT3, TLR3, PTK2B, PUM2, ZNFX1, UNC119B, POLR3D, TP53INP2, PKD2, SLC1A3, TRUB2, ITGA7, PUDP, MLIP, TET2, MAP9, NOD2, NRARP, NRIP2, TAAR5, KCNH7, XIAP, NUMA1, SNX7, NAT8, SPG11, PDGFA, SLC26A8, TIFA, SRGAP2C, TOX, PRRX1, NEK6, ZMAT5, TANGO2

Column: peerj-13-20467-s006.xlsx-c5_go_v2023_2_Hs_symbols-Unnamed_822
Genes (182): SOX11, SH2B3, RAB13, SMCHD1, OR4N5, MAN1A1, ZNF326, SNX9, TGFBR3, SPI1, ZFHX3, SLC1A1, LSM1, PKM, WWC2, LGMN, LTA, XRCC6, SYK, NODAL, RECK, SRSF7, WT1, RHOA, MRNIP, VPS37B, PDGFB, PVR, KDM3A, SERPINF2, TMEM132A, PLGRKT, TSC1, SRY, NEK7, TPP1, TP63, USP28, RAB11FIP3, TIMP2, PRCP, SCHIP1, SPTB, STX8, NPY1R, PSMA6, VSTM5, TMCO6, PIGZ, KCNN2, RCC2, LRP5, MAPK1, RAP1A, MED14, PLCZ1, TRIM16, SLC26A9, MFN2, NRCAM, TAAR6, IL6, KCNIP2, PKIB, NUSAP1, TOR1A, RPS11, NCBP2, RUBCN, SHOX2, GSTO1, MMP12, UBA5, PTPN11, NIBAN2, WAS, ZSWIM3, LDLRAP1, SYT4, STAU2, MEAF6, PPP4R3B, PDE6H, WRN, KCNJ8, PINK1, UBR1, SRPX, TAX1BP3, JAK3, MAP3K3, SLC25A37, SLC22A17, POLR3E, PPP3CB, ST6GAL1, ITGA9, RAB10, TM4SF5, TIRAP, SNX19, STIP1, SBF2, NEUROD1, S100A6, PYGL, TLR4, NTF4, ZBED1, OSR1, OXTR, PIAS1, SPAG9, OR2H1, TANGO6, MED17, MOAP1, NDEL1, SFRP2, MAP3K7, JUN, P2RX7, KLF7, IRF7, RASAL3, NETO1, TCHP, RETREG3, SPAG11B, PROCA1, ZNRF1, UNC13A, IL6ST, RGR, RAB3GAP2, SLC22A10, LDHB, PTN, MX2, MTOR, SCD, PHF11, STXBP4, LATS2, NR1I3, OR10R2, NDUFS7, NDC80, SARS2, NSMF, NCOR2, PCID2, TSPYL6, MAGEA2B, SIRPA, TRPC7, MMUT, VPS13A, RAD50, PSEN1, MMP19, TFEC, TNF, NPBWR1, NUP107, TENT4B, LILRB4, SOX30, KIF4A, MAP3K13, TFAP4, TMEM258, NME5, TCF15, TRAPPC12, JAG2, SUGT1, NAPG, UVRAG, RALY, NSD1, TBATA

Column: peerj-13-20467-s006.xlsx-c5_go_v2023_2_Hs_symbols-Unnamed_823
Genes (186): NDN, ZSWIM4, QRFP, PSMC5, PHF20, RPLP1, MEFV, RETSAT, SLC25A4, VPS13B, PYCARD, SHB, PLLP, KCTD2, KAT5, TARDBP, SCAP, RAG1, LSM14A, TBC1D20, SNX2, LGR4, MOBP, SLC1A2, NFE2L2, PPP3R1, NTRK1, IL6R, RPS12, ST18, RAP2A, PIP5KL1, ZNRF4, MAPK15, RCSD1, PKNOX1, NID1, SHROOM2, TENT5A, RET, TSSK6, UNC13B, SPINK5, MFSD2A, LTK, SOD1, NME8, SST, MMP2, MAN1A2, STXBP5, SPAST, TRAPPC13, SPTBN1, IL7, MAGEA3, TMIGD3, OR2H2, TH, PCNP, NUP133, RAB1B, SIRPB1, TRAF1, MOGAT1, STIM1, IRF8, SSH2, LBR, NOG, PIN1, SOX15, TAAR8, SLC22A11, TSFM, SERPING1, PKP4, RGS16, WT1, TFPI, NDE1, YAP1, NSD2, NCR1, RAMAC, SLC28A3, STAMBP, TLR8, RAB8B, STXBP4, TNFAIP3, ZNF473, STK39, HSP90AB1, TIMP3, PTPRC, S100B, OBSL1, MAP3K8, LIMD1, SCIMP, UBE2L3, TRPM1, SCN5A, VTI1A, SPINT2, TMED10, NR2C1, KDM4C, TCF3, NBAS, NDUFS8, LRP6, POLR3F, SPACA1, NF1, SPAG16, JAK1, PAEP, SFRP4, PINK1, GSTO2, MSH2, PLP1, MYH10, RAB17, NPFF, UBR2, XBP1, WWC3, OR4P4, QPRT, PTBP2, SMG1, KLHL10, TGIF1, PTPN3, SUN1, NPY4R2, MTUS1, MED18, TBC1D1, PAK4, KCNQ1, RAB13, USP3, KCNJ9, ASPNAT, WASF1, TAF10, SCAMP1, OR10S1, CDC50A, MED15, MAP3K4, TP73, TRIM21, RHOH, RUFY4, LEF1, KIF4B, PRDM14, LDHC, MAP4, RASGRP1, SLC24A1, ZBTB16, NCK1, PPP4R3C, TADA2A, TMEM14B, MMP26, NTF3, TRAF2, ITGAL, PRXL2B, TKFC, UXT, TEK, ZFHX4, VPS37C, JUN, PDE9A, NRG3, OTOP1, PDPK1

Column: peerj-13-20467-s006.xlsx-c5_go_v2023_2_Hs_symbols-Unnamed_824
Genes (184): OXR1, IRF9, TBX3, NDEL1, TUFM, MMP3, ZP3, ITGAV, UBE3A, MED19, KIFC1, UNC13C, ZSWIM5, TADA2B, S100P, NIN, TIPE2, SLC23A1, PANK2, ODF2, STXBP5L, PDGFB, SPAG17, PPP4R4, PYDC1, CDC50B, TRAF4, MAGEF1, GSTP1, TMEM8B, RGS21, TCF7, LEP, PCSK9, PREX1, PLA2G1B, TBC1D21, PKD1, RAB33B, TRAPPC14, KCTD5, WTAP, SORL1, RPS13, PLCD3, SPP1, IL7R, LEO1, SPATA32, SSTR1, TMSB4X, OR10T2, PLN, SLC22A12, NDUFV1, TRAF2, PPRC1, TPH1, MMP20, USP43, RAB21, SPACA9, SDAD1, NF2, NTRK2, MYADM, LYN, KCNJ8, KLHL3, MED16, MAPK1, TES, TGFB1, NBAS, LCK, SNX20, RAC1, NCK2, TRPM2, SLC25A5, YTHDF2, OR4Q2, VPS37D, LSM14B, TMC1, SHC1, NHERF1, RAG2, MAN1B1, KCNK10, NEDD4, RPLP2, TGIF2, LGR5, NTF4, POLR3G, SLC24A2, STX4, VIM, NSMCE3, KCNQ2, SPINT1, TLR1, PTPRK, ZFP1, MFSD8, NRP1, MSH3, VTI1B, NR2C2, OR2I1, KDM5B, PLSCR1, JAK2, RIF1, PDPN, JUNB, LRRC32, NPHP4, NDNF, SCD, MYH9, MOGAT2, MAPK3, SGPL1, TTF2, WWP2, LIME1, RAP2B, SOX17, NUP153, MEIKIN, RGMA, PTCD3, STXBP5, IL6ST, SUN2, STK11, RASSF5, TLR2, TMED2, REEP1, RAB23, RYBP, MAP3K5, SMG5, NCALD, SUMF1, RAB31, RFT1, PSMD10, UBR3, SKIL, SLC29A4, TAF8, RAMACL, MPC1, WASF2, PHF8, VPS13C, PIPOX, STAT5B, ZNF830, TENT5B, PTPN6, RAB3GAP1, NOP2, SCAMP2, TBC1D10A, SERPINH1, TRIM27, MAP4K4, PSAP, NOBOX, XDH, SCT, SIX1, PINK1, THBD, SPTBN2, ZC3HC1, PAG1, NPY5R, TAAR9

Column: peerj-13-20467-s006.xlsx-c5_go_v2023_2_Hs_symbols-Unnamed_825
Genes (182): SH2B1, NODAL, NTRK3, LTN1, THBS1, MGAT1, MEX3A, LRRC4, PTPRC, TNFRSF14, TRAF7, PPP6R1, ZSWIM6, PARP2, LIMS1, UQCC3, ZC4H2, TCF7L2, NTRK1, STK25, MAPKAP1, RAB38, MAN1C1, NDN, PDGFRB, SYBU, NUCLEOLIN, OFD1, PRDM10, RAB3GAP2, TACR1, SPRY3, MED20, PLP1, RGS9, NINJ1, RAC2, KDM5D, NIPA1, WWTR1, PLCG1, TBC1D10B, RAB44, USP44, KCNQ3, PKD2, SDCBP2, LEPR, SLC24A3, REEP2, SSTR2, NUP155, TLR10, RPS10, TENT5C, TRIM32, RIC8A, PYCARD, OR4Q3, OR2J1, STXBP6, NPR2, POLR3H, MOGAT3, ZFP14, SCD5, NSUN2, PSPC1, ITGAX, KIFC2, SPTBN4, SPATA4, OR10V1, MMP8, MPC1L, SCTR, SPAG1, MAP6, SHH, RHBDD1, MAPK10, MYCBP2, JAK3, SLC25A46, YWHAH, SORT1, RIGI, TGIF2LX, INCA1, PLCB1, WASHC5, SUOX, PI4KB, SLC11A1, PTGES3, SOX2, KCNK12, NCF2, STIL, P2RX3, TNC, STXBP5L, TTI1, LDHB, YAP1, TRAF3, RPS14, SLC22A13, PLA2G5, SAMD4A, SNX21, UBXN8, RAB29, NR2E1, TGFB2, TMEM102, IRX1, VPS39, NFATC4, PRKCA, PSAPL1, VPS16, SERPINI1, PLXNB2, KDM1A, MSH6, TAF9B, SIX2, UBR5, PIPOX, RBPJ, KIF5B, TGFB1I1, TMOD3, PARP1, TMF1, NOTCH1, LIG3, TMEM107, NDP, PDX1, VPS37A, SLC2A10, ZPR1, TRAPPC2, WASF3, SMG6, NDUFV2, RARA, STX8, NBEA, TUT4, TBP, MYO18A, RAB3A, LGR6, MMP21, SPAG4, IL7R, TRPM3, NGF, PYDC2, MED17, RAP2C, PCYOX1, TRAF6, MAP3K6, SCAMP3, RAN, NRP2, TAF1, KMT2A, GSTZ1, SLC28A3, MAJIN, S100Z, SPINT2, NELFE, LYPLA2, TMBIM1, JUND, TCIM

Column: peerj-13-20467-s006.xlsx-c5_go_v2023_2_Hs_symbols-Unnamed_826
Genes (180): PRDM15, TAF10, PLP2, MED18, ZFP2, KDM1B, IL9, ULK1, NDRG4, TGIF2LY, TREM2, SOX3, MED21, LHCGR, PDLIM4, VAMP2, TRIM38, VPS41, PTPRK, RAB3GAP1, RAB8A, RPS11, SUPT4H1, LETMD1, SMOC2, TACR2, OR4S1, SPTBN5, VPS4A, MPC2, NIPBL, NPS, RHBDD2, RICTOR, SAMD4B, TRPM4, YAP1, SLC2A9, SLC29A4, ZSWIM7, UCN, STOX1, OR2J2, TRAPPC2B, PRKCE, MAPK11, UBE2A, TICAM1, PPP6R2, P2RX4, PTDSS1, RANBP1, MMP23B, PKIA, PLOD1, NFE2L2, PLAA, PISD, SLC2A1, SUFU, REEP3, NDRG1, SCAMP4, TNIP1, TNF, PMS2, MORC2, RIOK3, NIPA2, LIN28A, PLK2, PUF60, NUDT16, KCTD13, LRRC4B, KCNK13, NTF4, SLC15A4, KDR, TRAK1, SIGLEC1, TBC1D10C, RAPGEF2, NHERF1, TGFBR1, GTPBP1, RAN, TRAF3IP2, YJEFN3, SERPINI2, SAE1, MYD88, KMT2E, NOG, STK40, SPAG16, NCEH1, NQO1, OIP5, SIX3, SDHA, ZAP70, TMC6, TBPL1, STXBP1, TMEM147, KIR2DL4, IRX2, TAL2, SLC22A14, NCF4, PYDC5, PCYOX1L, NDUFV3, JAKMIP1, SH2B2, PTCH1, JUP, WDFY3, MAP3K7, ITGB1, SPACA3, RABEP1, TLR2, RARB, TGFB3, MMP9, MGLL, USP45, NEUROD1, SLC24A4, LIG1, SPTA1, ING2, RPS15, TMSB4X, LIG4, TENT5D, MEX3B, SDCBP, PIGBOS1, MAPRE1, PARVA, TCIRG1, MST1, NTRK2, NR2E3, LTO1, SNX25, SUCNR1, SPAG6, SPRED1, OR10W1, RGS9BP, KIZ, NCSTN, SCLY, TUT7, TMEM123, LZTS1, RACK1, PDZD7, VPS18, RBX1, POLR3K, NUP160, PARP3, SYNE2, MAN2A1, NUB1, SSTR3, MAPK15, ZFP91, SPATA6, ZRANB2, RAB35, NOTCH2, XPO1, RAB11B, MYO1C

Column: peerj-13-20467-s006.xlsx-c5_go_v2023_2_Hs_symbols-Unnamed_827
Genes (185): SEC13, KRAS, SUV39H1, SSX1, SH2B3, TFAP2B, ZBTB1, TNF, MMRN1, NPTN, NFKBIA, KCNK15, STRADB, TICAM2, NECAP1, TRAPPC2L, VPS45, TRAF5, SCARB1, SOX4, VPS26A, TMEM8B, LITAF, MYLK, MPG, VPS4B, RANBP17, WDR47, PECAM1, ZRSR2, RARRES2, SESN2, RABEP2, PNP, NHLRC1, USP47, KANK1, JAM2, SPTBN4, RAB3A, MAPK6, MMP24, PATZ1, KLF11, MED19, LIG3, SRC, RHBDF1, PPP6R3, SPG11, TRIM56, TAC4, RAD21, NUP188, GUCA1A, NCKAP1L, MAP3K8, SPAG17, ING3, TEP1, SARS1, P2RX7, LMO7, MYO1D, SV2A, NUDT16L1, RAB3GAP2, NUPR1, NDUFA7, NR1D1, ZMIZ1, MGST2, TYMS, NCLN, TCF23, STRIP1, IRX3, TGFBR1, SIX4, TGM2, ILF3, NOS3, RIPK1, MPDU1, SDHAF2, MFAP1, RPS12, KDM5B, SCAMP5, PAX6, TRIB1, SLC24A5, YBX3, PTPN2, TCTA, TBC1D12, MAN2A2, PPARG, MED22, SPATA6L, SPAG8, RIPPLY1, OOEP, PYHIN1, TACR3, NOTCH3, SMPD3, KHK, SNX27, RARG, NKAP, XRRA1, PRKD1, RPS15A, ZSWIM8, SLC32A1, PRDM16, OR10X1, PWP2, MAGOH, REEP4, HSP90B1, TAOK2, MST1R, RBKS, NR2F1, SCP2, PLOD3, TNFAIP3, CDC50A, RHO, NECTIN1, SLC17A5, SIRPA, TLR3, PDPN, PTDSS2, PITHD1, USP22, TAF5L, NTRK3, TNIP2, KDM3A, UBE2B, TREM2, PUM1, LIF, PINK1, KIR2DS2, PLAAT4, THAP1, SLC22A15, LRRC4C, NUS1, PKIB, SLC2A10, NIPAL1, ZBTB14, SPRY1, NEDD1, OR4S2, STXBP3, MAN1A1, RAD51, ZFP28, PLPP4, OR2J3, PLOD2, SLC30A1, MAPK14, TNKS, PDCD6IP, LZTS3, SUMO1, TRPM5, ITGB1BP1, UCN2, TMED10, RC3H1, VCP, LGALS1, SSTR4, RAB11FIP5, NEUROD2, MAPRE2

Column: peerj-13-20467-s006.xlsx-c5_go_v2023_2_Hs_symbols-Unnamed_828
Genes (181): PRKD2, PLOD3, TRIB2, UBA52, ZC3H12A, TRPM6, OR10Z1, RAB5A, NOTCH1, NEDD4, RASGRP1, TNFAIP6, PLXDC1, NEUROD4, SSTR5, RAB6A, JAM3, PTPRK, MT3, P2RY1, MACF1, NEMF, NIBAN1, ZFP30, SLC30A10, MID2, RACK1, NFKBIL1, STRIP2, SLC22A16, NCKIPSD, MAN1A2, RABGAP1, TNFRSF11A, USP33, PRDX3, MPST, ILRUN, SIX6, SECTM1, MAP3K9, UCN3, NRCAM, NOX1, MPPE1, SH2D6, NPTX1, SPHK1, SLC17A6, SPC24, STXBP1, SOX6, VPS33A, NUP205, TMEM98, TBCE, TEK, PDCL3, MAPK3, UBN1, MED23, KIR3DL1, SPRY2, LPL, SPAM1, KDM3B, TOM1L1, RHBDF2, RC3H2, KRIT1, MAGT1, OR4X1, RIMS1, POLDIP3, NCSTN, RIPPLY2, MYO5A, RD3, SLC2A9, SRC, TRIB1, LGALS3, KANK2, MAPRE3, STXBP4, OR2K2, PDXP, NKX2-2, PKIG, NECAP2, PISD, RIPK2, PELO, OAZ1, SUMO3, SRF, MANEA, NIPAL2, YARS1, TAPT1, SMUG1, PUM2, TRAF6, PLAUR, MMP25, THEMIS, TRIM6, MAPK8IP2, SCARB2, WASHC1, ZMIZ2, LIG4, LRRC7, TAF9, RAB3A, TIE1, RAB11FIP2, MFAP2, KIF1B, PTEN, MMRN2, RPS16, USP51, ZBTB16, KCNK16, OPN1LW, MED20, TCFL5, SLC38A2, ST14, WFS1, PML, ITGB2, PAWR, VDAC1, ZZEF1, RAX, NR2F2, OBSCN, RPS13, TFR2, SLC25A23, TACC1, SET, NUAK1, TGFBR2, TMED2, RAF1, TLR4, VPS4A, SCPEP1, TNIP3, KIDINS220, GUCA1B, THAP10, YEATS2, LILRA5, SELENBP1, SCAP, SUV39H2, SIRPB1, PAX8, KLF4, SNX3, RAD50, LMCD1, PJA1, SV2B, NEDD9, MYO1C, TRAPPC3, REM1, NUPR2, TBC1D13, IRX4, PPBP, RANBP2, TMIGD1, ING4, PRDM2, SPAG5

Column: peerj-13-20467-s006.xlsx-c5_go_v2023_2_Hs_symbols-Unnamed_829
Genes (184): PAX2, VPS33B, MYOC, OAZ2, SP100, RAX2, PURA, OPN1MW, SOX8, ZNF451, NDP, NUP210, TGM2, MMP26, UCP1, SYK, PRDX5, TRAF7, TBC1D24, TENT2, STAT5B, PPM1B, LIMK1, GUCY1A1, KIF16B, OR11A1, SPEF1, LGALS9, PKMYT1, LILRB2, KRT1, RIPPLY3, NR2F6, SLC45A3, TRIB3, NUPR1, SCFD1, RAB7A, NEIL1, SLC22A17, RIPOR2, WASHC1, KLHDC3, NEDD4L, MMS19, ST18, NOX5, NIPAL3, USP47, SPAG6, USP7, RGS14, SPON2, TIPE2, PRDM4, MPV17, ITGB3, RPS14, RASIP1, PDE12, OGG1, SF3B3, PDZD11, KLHL6, TACC2, RAD51AP1, RAD1, SRC, SUMO4, RALB, ZFAND5, MTCH1, TOLLIP, PRKG1, MALSU1, SRCIN1, TAB2, NEUROD6, THSD1, UCN, ZZZ3, ZBTB46, OR2L13, VDAC2, UBR2, SLC17A7, SEH1L, SUPV3L1, MAPK8IP3, PMM1, SLC30A1, KIF5A, KAT2B, NRDC, OBSL1, TRIM65, SCLY, ING5, NIM1K, OR4X2, MFAP4, IRX5, KDM4D, NDRG4, RHEB, JAML, MKNK1, ZFP42, MYO5B, RELB, SH3TC2, INAVA, SV2C, HSPA12A, TCP11, TNFAIP3, VPS51, PJA2, MAG, YARS2, RABGAP1L, NGFR, TERF1, NPM1, WHRN, RPS17, TMEM179B, KCNK17, NKX2-5, LRRN2, THAP11, TNFSF11, P2RY11, PLCB2, MAN1B1, SPANXA1, REXO2, RALY, PTGDS, YWHAZ, TRPM7, TRAPPC3L, TMPRSS11F, TLR5, WASHC2A, MANEAL, POLR2A, RAB7B, SLC25A27, NPTX2, TOM1L2, SIRPG, PERCC1, PMPCB, PLXNA2, TBC1D14, PLA2G2A, MSMO1, SNX30, SENP3, TAS1R1, RANBP3, LSM11, MED24, MAPK8, SULF1, TRIM16, MAPT, LMO3, NEO1, TIFAB, TGFB1, MAP4K1, SRGAP2C, PAXIP1, SLC30A2, MED21, TBL1XR1, SDHA, RAB11A, SCARB1, RAB6B, SKI, NEU1

Column: peerj-13-20467-s006.xlsx-c5_go_v2023_2_Hs_symbols-Unnamed_830
Genes (180): TLR6, RBM12, NRN1L, KSR2, UVRAG, NXN, NHERF1, NEFH, SPANXA2, MAPKAPK5, POLR2G, RAD21, RHOQ, VPS35, SRPX2, NKX6-1, UTY, MMP27, NEUROG1, YLPM1, MYO6, MPV17L, UCP2, PRKX, PLXNA4, SLC30A3, TAS1R2, TERF2, SLC17A8, KAT5, MNDA, NEIL2, HSPA12B, SYNCRIP, NPTXR, SYNE1, OGT, NIPAL4, TRAPPC4, SPATA22, LPAR1, RABEP2, TAB3, WDR11, LSM2, MANSC1, KIF5B, OCSTAMP, WASHC2C, RABGEF1, ZNF598, NEU2, SCARB2, SVBP, ZFP62, PDZK1, YY1, VDR, SKAP1, TNFRSF11A, PURB, ZFP36L1, MARCKS, SUPT6H, SPX, TRIM32, TH, TMX3, RACGAP1, KCNK4, LIMS1, RHOA, PAX6, PLA2G4A, THY1, PKD1, RB1, PRDM5, SPATA6, NKX3-1, NPTN, TMEM184A, RGCC, PKN1, NDST1, MTLN, LIMK2, RASSF2, OR2L2, RALA, PCNA, TRAIP, TIRAP, ZBTB7B, SDHAF3, MAN1C1, NUP214, GUCY1A2, PTGES, PMM2, TCP11X1, TOMM7, SCGB1A1, MAPK8IP1, TRPM8, PREB, MED25, UHMK1, KLHDC8B, TOPBP1, TBC1D15, MYOCD, MAGI2, SLC30A10, RNASEH2B, SPIRE1, TRPM4, RFK, MAP4K2, MED22, SLC4A10, SOX9, KIT, KLK3, UBR5, LGR4, OR11G2, RPS15, NPAP1, INHBA, P2RY12, MTCP1, THRA, RPS18, PPP1R11, OR51A2, KDM5A, JCHAIN, NR3C1, IRX6, SCX, STAP1, TGFB2, TACC3, SFN, MFAP5, TOMM70, SYCP2, VPS52, ITGB4, SLC1A1, SNX31, SHC1, SLC67A1, RLBP1, TBX2, RAB11FIP3, TESC, LSAMP, RAB8A, OPN1MW2, OAZ3, MKNK2, SENP5, TRIM13, RAMP3, SRF, TNKS, PLCG2, XRN1, PON3, RANBP3L, SELP, PDLIM2, SLC25A46, RNF125, NDRG4, PFN1, TBK1, STAU1

Column: peerj-13-20467-s006.xlsx-c5_go_v2023_2_Hs_symbols-Unnamed_831
Genes (180): RBAK, SFRP1, RPS19, SNX32, NUP35, NKX6-2, ROM1, SSH1, ZFP82, LSM3, KDM6A, TRPC5, SLC26A3, P2RY2, TP53, KCNK5, ZFPM2, INHBB, MARCKSL1, TBC1D16, SRC, OR11H1, UCP3, MMP28, POLR3A, TNKS2, GUCY1B1, PCSK5, MLH1, YKT6, SYCP2L, NEK1, SPDYA, HSPA13, TRIM2, WASHC3, MED26, MAP2K1, NHERF4, OLIG2, SPANXB1, RNF135, OCLN, MANF, NPY5R, NEUROG2, RHBDD3, TERT, TNF, TIAM1, SLC22A2, UNK, TBX20, TCL1A, PLA2G1B, LPAR2, TLR7, MAPRE1, UBTF, VEPH1, MTM1, KL, RABGAP1, QARS1, TRIB3, SDS, NLK, MPV17L2, SPAG9, STAU2, UVSSA, MAPK9, TRPV4, SDCBP, RANBP2, KAT7, PLA2G4B, SLC17A9, TLR2, TOMM70, PGK1, RAC1, MAL, ITGB5, MYO7A, SRPK2, TRAPPC5, TMEM190, STAT1, SYBU, SYNGR1, KISS1, PPP1R14B, PELI1, SCARF1, LMTK2, RALB, PAX8, SEMA3A, THBD, PRKD1, TAS1R3, YME1L1, PTGES2, SCOC, NPAS1, RIBC2, TRPV1, ISL1, RHOQ, SRGAP2, TNFRSF1A, SPEF1, SLC6A17, RACK1, KCNA5, SVIP, MAP4K3, PLA2G10, TESPA1, NRP1, TDRD1, LIMS2, THRB, NIPSNAP2, MICAL1, ZC3H12A, RHOC, OR51A4, SLC30A4, NECAB3, SLC30A2, RB1, LHX1, TADA2A, PLXNB2, MTMR9, MORF4L1, MYSM1, L3MBTL3, ODAPH, UVRAG, ZBED2, WDR13, LY6D, SHC2, RANGAP1, KLHL13, NOX1, NECAB2, OR2L3, NR3C2, KLK5, PROX1, ODAM, SLC24A4, SLAMF1, RAD51, PLEK, PPIF, NEU3, VPS53, RNF112, TGFB3, ZNF738, TACR1, RBM12B, PMVK, RPS15A, OR1A2, SPIRE2, SYNE3, MED23, SERPINB13, NEFL, PREX1, RAB11FIP4, NPY, MAPKAPK5, VPS36

Column: peerj-13-20467-s006.xlsx-c5_go_v2023_2_Hs_symbols-Unnamed_832
Genes (180): RANGAP1, RPS16, ROR1, PGR, NLGN1, MED24, INS, PRR5L, KLB, TRAPPC6A, TNFRSF10A, SLC34A1, VIL1, LIF, MAP2K2, TADA2B, RAC3, SYNE1, TRAF2, VPS39, SLC18A1, STAT3, RMDN1, NEGR1, RNASEH2B, MAPT, SYCN, RARA, NEK2, KDM6B, SSH2, TESK1, MED27, KCNK6, NECAP1, OR2L5, NUP37, SPTA1, RBM14, KCNJ8, SCG3, OR11H12, UPF1, TCL1B, TJAP1, ZC3H14, PELO, PTGES3, RHOG, YTHDC1, RAC2, WASHC4, RALBP1, PNLIPRP2, ZC3H8, UFL1, RPS2, RALY, LACC1, MOV10, PRKD2, NOX3, NIBAN2, MRM1, RBBP4, TACR2, MICAL2, MTMR1, NEUROG3, RB1CC1, STC1, PLIN5, SPATA16, LPAR3, OLIG3, LSM7, SLC6A3, TSKU, SPHK1, RAC1, NPY5R, OR51A7, LIN28A, NEU4, TAF9, PREX2, ZFP92, TMEM225, TNFRSF1B, SESN1, OLFM1, RHOA, ZBED6, OR2A4, SNX4, INPP5D, PEX19, ITGB6, TRIM10, MYOM1, MARS1, SEMA3E, MARK1, SLC26A4, SCT, KIT, WDR35, NPHP1, PCM1, MAPKAPK2, RNF185, MTOR, PLA2G15, NR2E1, SFRP2, TLR4, LY9, MMP3, TGM2, P2RY4, PDCD10, SRPX, ZMIZ1, TP73, HSPA14, SS18, PPP2CA, KBTBD2, TET2, TOR1A, MORF4L2, NLRP12, RAD51AP1, SHC3, RNF2, PPP3CA, SLC39A8, PLA2G4C, SWAP70, SLC30A3, TLR8, TLX1, THBS1, UBTFL1, TNPO1, ISL2, VAC14, TBC1D17, SRPX2, TRPV2, TAS2R1, TBX5, SPEF2, SDSL, SYNGAP1, NAV3, VAV3, TDRD12, POLR3B, SLC30A5, VPS54, NRP2, PLXND1, TRPM4, ODAM, PLAUR, SDCBP2, KLK7, GUCY2C, LMTK3, NR4A1, MAN2A1, SPARC, ZNRF1, RAB6C, KLHL18, MAP4K4, MAP1B, TRIM21, OGT
